Gene lists read by software from the paper's tables and supplementary files (Rummagene). Names were converted to human gene symbols, whatever the organism studied; row order is not kept.

Genes (1564): AATF ABCA7 ABCB10 ABCC1 ABCD1 ABI3 ABL1 ACAA2 ACD ACER2 ACTB ACTL6A ACTR2 ACTR5 ACTR8 ADAM8 ADM ADNP2 ADORA2B AEN AGAP3 AGER AGR2 AGT AIDA AIFM1 AIFM2 AJUBA AK4 AKR1B1 AKR1C3 AKT1 AKT3 AKTIP ALB ALDH3B1 ALKBH1 ALKBH2 ALKBH3 ALKBH7 ALKBH8 ALOX5 AMBP AMBRA1 AMFR ANKLE1 ANKRD6 ANKS4B ANKZF1 ANO1 ANXA1 AP5S1 AP5Z1 APAF1 APBB1 APC APEX1 APEX2 APLF APP APTX AQP1 AQP11 AQP3 ARG1 ARG2 ARHGEF10L ARHGEF2 ARHGEF6 ARID2 ARL6IP5 ARNT ASCC1 ASCC2 ASCC3 ASF1A ASH2L ASNS ASS1 ATAD5 ATF2 ATF3 ATF4 ATF6 ATF6B ATG10 ATG14 ATG5 ATG7 ATM ATMIN ATP13A2 ATP23 ATP2A1 ATP2A2 ATP2A3 ATP7A ATR ATRIP ATRX ATXN3 AUNIP AUP1 AXIN1 AXIN2 AXL B2M BABAM1 BACH1 BAD BAG3 BAG5 BAG6 BAK1 BARD1 BATF BAX BAZ1B BBC3 BCAP31 BCCIP BCL2 BCL2A1 BCL2L1 BCL2L11 BCL2L2 BCL3 BCL6 BCLAF1 BDKRB2 BECN1 BECN2 BFAR BID BLK BLM BMAL1 BMP2 BMP7 BMPR1A BMPR2 BNIP3 BNIP3L BOD1L1 BOK BRAF BRAT1 BRCA1 BRCA2 BRCC3 BRD4 BRD8 BRF2 BRIP1 BRSK1 BTG2 BTK C14orf39 CAB39 CALR CAMKK2 CANX CAPN3 CARD16 CARD9 CASP2 CASP3 CASP4 CASP9 CASR CAT CAV1 CBL CBX1 CBX3 CBX5 CCAR2 CCDC117 CCDC47 CCDC88C CCM2 CCND1 CCNG1 CCNK CCR7 CCS CD27 CD34 CD36 CD44 CD74 CDC14B CDC37 CDC42 CDC5L CDC7 CDCA5 CDIP1 CDK1 CDK2 CDK5RAP3 CDK6 CDK7 CDK9 CDKN1A CDKN1B CDKN2A CDKN2AIP CDKN2B CDKN2D CEBPB CEBPG CEP164 CEP63 CERS2 CETN2 CFLAR CHAC1 CHAF1A CHAF1B CHCHD2 CHCHD6 CHD1L CHD6 CHEK1 CHEK2 CHORDC1 CHUK CIB1 CINP CITED2 CLEC16A CLEC7A CLGN CLN3 CLOCK CLPB CLSPN CLU CNOT12 COMMD1 COMT COPS3 COPS5 CORO2B CPEB1 CPEB2 CPEB4 CRACR2A CRADD CREB3 CREB3L1 CREB3L2 CREB3L3 CREB3L4 CREBBP CRIP1 CRKL CRY1 CRY2 CRYAB CTC1 CTLA4 CTNNA1 CTNNB1 CUL3 CUL4A CUL4B CXCL8 CYBB CYLD CYP1B1 DAB2IP DAG1 DAP DAPK1 DAXX DCLRE1B DCLRE1C DCPH1 DCTPP1 DCUN1D5 DDAH1 DDB1 DDB2 DDIT3 DDIT4 DDRGK1 DDX1 DDX11 DDX3X DDX5 DEK DEPDC5 DERL1 DERL2 DERL3 DHFR DHRS2 DHX36 DHX9 DIABLO DIXDC1 DLG1 DMAP1 DMC1 DNA2 DNAJA1 DNAJB1 DNAJB12 DNAJB14 DNAJB2 DNAJB6 DNAJB9 DNAJC10 DNAJC15 DNAJC18 DNAJC2 DNAJC3 DNAJC7 DNMT3A DONSON DOT1L DSC2 DTL DTX3L DUSP1 DUSP10 DUSP15 DUSP16 DUSP19 DUSP22 DUSP3 DYRK1A DYRK2 DYRK3 E2F1 E2F7 ECT2 EDA2R EDEM1 EDEM2 EDEM3 EDN1 EDNRA EEF1E1 EEF2K EEPD1 EFHD1 EGLN1 EGLN3 EGR1 EHMT2 EID3 EIF2A EIF2AK1 EIF2AK2 EIF2AK3 EIF2AK4 EIF2B5 EIF2S1 EIF4G1 ELAVL4 ELL3 EMC10 EMSY ENDOG ENDOV ENO1 EP300 EP400 EPAS1 EPC1 EPC2 EPHA2 EPHA4 ERCC1 ERCC2 ERCC3 ERCC4 ERCC6 ERCC6L2 ERCC8 ERLEC1 ERLIN1 ERLIN2 ERMP1 ERN1 ERN2 ERO1A ERP27 ERP29 ERP44 ERRFI1 ESCO2 ETAA1 ETV5 EXD2 EXO5 EYA1 EYA3 EYA4 EZH2 EZR F2RL1 FAAP20 FAAP24 FABP1 FADS1 FAF1 FAF2 FAM111A FAM162A FAM168A FAM8A1 FAN1 FANCA FANCC FANCD2 FANCF FANCG FANCL FANCM FAS FBLN5 FBXO17 FBXO2 FBXO22 FBXO27 FBXO31 FBXO4 FBXO44 FBXO45 FBXO5 FBXO6 FBXO7 FBXW7 FCGR2B FEM1B FEN1 FER FGF1 FH FICD FIGNL1 FKBP1B FKTN FLCN FLNA FLOT1 FLT4 FMN2 FMR1 FNIP1 FNIP2 FOS FOXA3 FOXM1 FOXN3 FOXO1 FOXO3 FOXO4 FOXP1 FOXRED2 FTO FUS FUT8 FXN FXR1 FXR2 FYN FZD1 FZD7 FZR1 G6PD GABARAP GABARAPL1 GABARAPL2 GADD45A GADD45B GADD45G GAS2L1 GAS6 GATA4 GATA6 GCGR GCH1 GCN1 GEN1 GET4 GFER GFRAL GIGYF2 GINS4 GLRX2 GLUL GNL1 GORASP2 GPR37 GPS1 GPS2 GPX1 GPX7 GPX8 GRB2 GREM1 GRIK2 GRINA GRN GSK3B GSKIP GSR GSTM2 GSTM3 GSTP1 GTF2H1 GTF2H3 GTF2H4 GTF2H5 GTF2I GTSE1 HACD3 HAND2 HDAC10 HDAC2 HDAC3 HDAC6 HELB HELQ HERC2 HERPUD1 HERPUD2 HGF HIC1 HIF1A HIF1AN HILPDA HINFP HIPK1 HIPK2 HIPK3 HK2 HM13 HMCES HMGA1 HMGA2 HMGB1 HMGB2 HMOX1 HNRNPA1 HNRNPK HNRNPM HP1BP3 HPF1 HRAS HSBP1 HSBP1L1 HSF1 HSP90AA1 HSP90AB1 HSP90B1 HSPA13 HSPA14 HSPA1A HSPA1B HSPA1L HSPA2 HSPA5 HSPA6 HSPA8 HSPA9 HSPB1 HSPB8 HSPD1 HTRA2 HUS1 HUWE1 HYOU1 ID2 IER3 IER5 IFFO1 IFI16 IGBP1 IGF1R IGF2BP1 IGFBP6 IGHMBP2 IKBKB IKBKE IKBKG IL10 IL18BP IL1A IL1B IL26 IMMP2L IMPACT ING2 ING3 ING4 INIP INO80 INO80B INO80C INO80D INO80E INPP5F INS INSIG1 INSIG2 INTS3 INTS7 IRAK1 IRAK4 IRF3 IRF7 ISL1 ITCH ITFG2 ITPR1 JAK2 JKAMP JMY JUN KAT5 KAT6A KAT7 KCND2 KCNK3 KDM1A KDM2A KDM4D KDM6B KEAP1 KIF22 KIN KIR2DL4 KLF10 KLF2 KLF4 KLHDC10 KLHL15 KLHL31 KMT5A KMT5B KMT5C KPTN KREMEN1 KRT20 LAMB2 LAMP2 LANCL1 LEP LETM1 LGALS9 LIG1 LIG3 LIG4 LMNA LONP1 LPCAT3 LRIG2 LRRC8C LRRC8D LRRK2 LTBR LYN MACROD1 MACROD2 MAD2L2 MAEL MAGEF1 MAGI3 MAN1A1 MAN1B1 MANF MAP1B MAP1LC3A MAP1LC3B MAP1LC3B2 MAP2K1 MAP2K2 MAP2K3 MAP2K4 MAP2K5 MAP2K6 MAP2K7 MAP3K10 MAP3K11 MAP3K12 MAP3K13 MAP3K3 MAP3K4 MAP3K5 MAP3K6 MAP3K7 MAP4K1 MAP4K2 MAP4K3 MAP4K4 MAPK1 MAPK10 MAPK11 MAPK12 MAPK13 MAPK14 MAPK3 MAPK7 MAPK8 MAPK8IP1 MAPK8IP2 MAPK8IP3 MAPK9 MAPKAP1 MAPKAPK2 MAPKAPK5 MAPT MARVELD3 MASTL MAX MBD4 MBIP MBTD1 MBTPS1 MBTPS2 MC1R MCL1 MCM10 MCM2 MCM3 MCM4 MCM5 MCM6 MCM7 MCM8 MCM9 MCMDC2 MCRS1 MCTS1 MDC1 MDFIC MDM2 MDM4 MEAF6 MECOM MEF2C MEIOC MEN1 MET METTL3 MFHAS1 MFN2 MFSD2A MGAT3 MGME1 MGMT MGST1 MICA MICU1 MID1 MIEF1 MIF MINK1 MIOS MLH1 MLH3 MMP2 MMP3 MMS19 MMS22L MNAT1 MOAP1 MORC2 MORF4L1 MORF4L2 MPG MPL MPO MPV17 MRGBP MSH2 MSH3 MSH6 MSRA MSX1 MT3 MTA1 MTMR3 MTOR MTR MTSS1 MTURN MUC1 MUL1 MUS81 MUTYH MYC MYD88 MYEF2 MYLK MYO6 NABP1 NABP2 NACC2 NBN NBR1 NCCRP1 NCK1 NCK2 NCOA6 NCOA7 NCOR1 NDEL1 NDNF NDRG1 NEDD4 NEIL1 NEIL2 NEIL3 NEK11 NEK4 NEK6 NET1 NF1 NFATC2 NFATC4 NFE2L1 NFE2L2 NFKB1 NFKBIA NFRKB NGLY1 NHEJ1 NIM1K NIPBL NKX3-1 NME5 NOD1 NOD2 NOL3 NONO NOS3 NOTCH1 NPAS2 NPC1L1 NPEPPS NPHS1 NPLOC4 NPM1 NPRL2 NPRL3 NQO1 NR1H2 NR1H3 NR4A2 NR4A3 NRBF2 NRDE2 NREP NSMCE1 NSMCE2 NSMCE3 NSMCE4A NTHL1 NUAK1 NUAK2 NUCKS1 NUDT1 NUDT15 NUDT16L1 NUDT2 NUPR1 NUPR2 OARD1 OGG1 OMA1 OMG OPA1 OPRM1 OPTN OS9 OSER1 OTUB1 OXR1 OXSR1 P4HB PACRG PAFAH1B1 PAGE4 PAGR1 PAK1 PALB2 PARG PARK7 PARP1 PARP10 PARP16 PARP2 PARP3 PARP4 PARP9 PARPBP PAWR PAX2 PAXIP1 PCK1 PCNA PDCD10 PDCD4 PDCD6 PDE8A PDGFRA PDIA3 PDIA4 PDK1 PDK2 PDK3 PDK4 PDS5A PDS5B PDX1 PER1 PGK1 PHB2 PHF1 PHLDA3 PHLPP1 PIAS4 PICK1 PIDD1 PIGBOS1 PIK3C3 PIK3CA PIK3CB PIK3R1 PIK3R2 PIK3R4 PINK1 PJA2 PKD2 PLA2G6 PLA2R1 PLCB1 PLEC PLEKHA1 PLK1 PLK2 PLK3 PMAIP1 PML PMS1 PMS2 PNKP PNPLA8 PNPT1 POGZ POLA1 POLB POLD1 POLD2 POLD3 POLD4 POLDIP2 POLE POLE2 POLE3 POLG POLG2 POLH POLI POLK POLL POLM POLN POLQ POLR2D POLR2I POT1 PPARA PPARD PPARGC1A PPARGC1B PPIA PPIF PPM1D PPP1CA PPP1R10 PPP1R15A PPP1R15B PPP2CB PPP4C PPP4R2 PPP4R3A PPP4R3B PPP5C PRDX1 PRDX2 PRDX3 PRDX4 PRDX5 PRIMPOL PRKAA1 PRKAA2 PRKACA PRKAG1 PRKAG2 PRKAG3 PRKCD PRKCE PRKCG PRKDC PRKRA PRMT1 PRMT6 PRODH PRPF19 PRR5L PRRX1 PSEN1 PSMC6 PSMD10 PSMD14 PSME4 PTEN PTGER4 PTGIS PTGS2 PTK2B PTN PTPN1 PTPN11 PTPN2 PTPN22 PTPRF PTPRK PTPRS PTTG1 PTTG1IP PXN PYCARD PYCR1 PYCR2 PYHIN1 PYROXD1 QRICH1 RACK1 RAD1 RAD17 RAD18 RAD21 RAD23A RAD23B RAD50 RAD51 RAD51AP1 RAD51B RAD51C RAD51D RAD52 RAD54B RAD9A RAD9B RALB RAP2A RASGRF2 RASGRP1 RASSF2 RB1CC1 RBBP5 RBBP6 RBBP7 RBBP8 RBL1 RBM11 RBM4 RBPJ RBX1 RCHY1 RCN3 RCSD1 REC8 RECQL RECQL4 RECQL5 REL RELA RELB RELL1 RELL2 REST REV1 REV3L REXO4 RFC1 RFC2 RFC3 RFC4 RFC5 RFWD3 RGCC RGS14 RHBDD1 RHBDD2 RHNO1 RHOA RHOB RIF1 RINT1 RIPK1 RIPK2 RIPK3 RMI1 RNASEH2A RNASEH2B RNF103 RNF111 RNF113A RNF121 RNF126 RNF13 RNF138 RNF139 RNF152 RNF168 RNF169 RNF185 RNF34 RNF5 RNF8 RNFT1 RNFT2 ROCK2 ROMO1 ROR2 RORA RPA1 RPA2 RPA3 RPA4 RPAIN RPL26 RPS27L RPS3 RPS6KA1 RPS6KA3 RPS6KA6 RPTOR RRAGA RRAGB RRAGC RRAGD RRM1 RRM2B RRP8 RSL1D1 RTEL1 RTN4R RTN4RL2 RUVBL1 RUVBL2 RWDD1 RWDD3 SAMHD1 SAMTOR SASH1 SCAMP5 SCAP SCARA5 SCARF1 SCIMP SCN2A SDCBP SDE2 SDF2L1 SEC16A SEC61B SEH1L SEL1L SEMA3A SEMA4C SERINC3 SERP1 SERP2 SERPINB6 SERPINF2 SESN1 SESN2 SESN3 SETD1A SETD2 SETD7 SETMAR SETX SFN SFPQ SFR1 SFRP2 SGK1 SGTA SGTB SH2D3A SH2D3C SH3GLB1 SH3RF1 SH3RF3 SHISA5 SHPRH SIGMAR1 SIK2 SIN3A SIPA1 SIRPA SIRT1 SIRT2 SIRT6 SIRT7 SKIL SLAMF1 SLC12A6 SLC25A23 SLC25A24 SLC29A1 SLC2A1 SLC2A4 SLC30A9 SLC38A2 SLC39A4 SLC7A11 SLC8A1 SLC8A3 SLC9A1 SLF1 SLF2 SLFN11 SLU7 SLX4 SMAD3 SMARCAD1 SMARCAL1 SMC1A SMC3 SMC5 SMC6 SMCHD1 SMG1 SMPD3 SMUG1 SMYD2 SNAI1 SNAI2 SNCA SNW1 SOCS5 SOD1 SOD2 SOD3 SOX4 SP100 SPATA18 SPDYA SPHK1 SPI1 SPIDR SPIRE1 SPIRE2 SPP1 SPRED1 SPRED2 SPRTN SQSTM1 SRC SRD5A1 SREBF1 SREBF2 SRF SRXN1 SSRP1 ST8SIA1 STAC STAT6 STAU1 STAU2 STC2 STK11 STK24 STK25 STK26 STK3 STK33 STK39 STOML2 STRADB STT3B STUB1 STX2 STX4 STXBP4 SUMO1 SUMO4 SUPT16H SUSD6 SUV39H1 SUV39H2 SVIP SWI5 SWSAP1 SYCP1 SYF2 SYVN1 SZT2 TAF1 TAF9 TAF9B TANK TAOK1 TAOK2 TAOK3 TBC1D24 TBL2 TBX3 TDG TDP1 TDP2 TERF2 TERF2IP TEX264 TFAP4 TFEB TFIP11 TFPI2 TFPT TGFB2 TGFBR3 THBS1 THG1L THOC1 THOC5 TICRR TIGAR TIMELESS TIPIN TIPRL TIRAP TLK1 TLK2 TLR3 TLR4 TLR6 TLR7 TLR9 TM7SF3 TMBIM6 TMCO1 TMED2 TMEM109 TMEM117 TMEM129 TMEM161A TMEM259 TMEM33 TMEM67 TMTC3 TMTC4 TMUB1 TMUB2 TMX1 TNF TNFAIP3 TNFRSF10B TNFRSF19 TNFRSF1A TNFRSF1B TNFSF11 TNIK TNR TNRC6A TOMM7 TONSL TOP2A TOP3A TOPBP1 TOPORS TOR1A TP53 TP53BP1 TP53INP1 TPD52L1 TPM1 TPR TPT1 TRAF1 TRAF2 TRAF3 TRAF4 TRAF5 TRAF6 TRAIP TRAP1 TREX1 TRIAP1 TRIB1 TRIB3 TRIM13 TRIM25 TRIM28 TRIM32 TRIM39 TRIP12 TRIP13 TRPV1 TRPV4 TRRAP TSC1 TSPO TTC23L TTC5 TWIST1 TXN TXNDC12 UBA1 UBA5 UBA6 UBA7 UBAC2 UBE2A UBE2B UBE2D3 UBE2E2 UBE2G2 UBE2J1 UBE2J2 UBE2N UBE2V2 UBE2W UBE4A UBE4B UBQLN1 UBQLN2 UBQLN4 UBR5 UBXN1 UBXN4 UBXN6 UBXN8 UCHL5 UCP2 UFC1 UFL1 UFM1 UGGT1 UGGT2 UHRF1 UIMC1 ULK1 ULK3 ULK4 UNC5CL UNG UPF1 UPP1 USP1 USP10 USP13 USP14 USP16 USP19 USP25 USP28 USP3 USP33 USP43 USP45 USP47 USP7 UVRAG UVSSA VAPB VASH1 VASN VAV3 VCP VCPIP1 VEGFA VHL VKORC1L1 VNN1 VPS13C VPS41 VPS72 VRK2 WAC WAS WDHD1 WDR24 WDR33 WDR4 WDR45 WDR45B WDR48 WDR59 WDR70 WDR76 WFS1 WIPI1 WIPI2 WNK3 WNT1 WNT4 WNT5A WNT7A WNT7B WNT9B WRAP53 WRN WRNIP1 XAB2 XBP1 XDH XIAP XPA XPC XPR1 XRCC1 XRCC2 XRCC3 XRCC4 XRCC5 XRCC6 YAP1 YBX1 YBX3 YEATS4 YOD1 YPEL3 YWHAE YY1 ZBTB1 ZBTB38 ZBTB4 ZBTB40 ZBTB7A ZBTB7B ZC3H12A ZCWPW1 ZDHHC16 ZFAND1 ZFP36 ZFP36L1 ZFYVE1 ZFYVE26 ZKSCAN3 ZMAT3 ZMPSTE24 ZMYND11 ZNF277 ZNF365 ZNF385A ZNF580 ZNF622 ZNF675 ZNF830 ZRANB3 ZSWIM7
Column: 41467_2025_56493_MOESM3_ESM.xlsx-GOBP_CELLULAR_RESPONSE_TO_STRES-SYMBOL

Genes (36): ADAM10 ADAM17 ADAM8 CCL15 CCL2 CCL20 CCL22 CCL3L1 CCL5 CCR2 CH25H CKLF CX3CL1 CXCL13 CXCL16 CYP7B1 GAS6 GPR183 HSD3B7 KLRC4-KLRK1 OXSR1 PADI2 PIK3CD PIK3CG PLEC PTK2B SAA1 SLC12A2 SLC8B1 STK39 TMEM102 TNFSF14 WNK1 WNT5A XCL1 XCL2
Column: 41467_2025_56493_MOESM3_ESM.xlsx-GOBP_LYMPHOCYTE_CHEMOTAXIS-SYMBOL

Genes (25): A2M ACKR2 ACKR4 CCR10 CCR2 CCR4 CCR5 CCR6 CCR7 CCR8 CCR9 CCRL2 CXCR2 CXCR3 CXCR4 CXCR5 CXCR6 FGF2 HMGB1 ITGA4 ITGAV ITGB1 ITGB3 PLP2 ZFP36
Column: 41467_2025_56493_MOESM3_ESM.xlsx-GOMF_C_C_CHEMOKINE_BINDING-SYMBOL

Genes (1188): A2M ABL1 ACKR2 ACKR4 ACTG1 ACTR2 ACTR3 ADA ADAM15 ADAM17 ADAM8 ADAMDEC1 ADAR ADARB1 ADCY7 ADGRE2 ADGRE5 ADORA2B AGER AHR AICDA AIM2 AIRE AKAP1 AKAP8 AKIRIN2 ALCAM ALOX5 ALPK1 AMBP ANG ANGPT1 ANKHD1 ANKRD17 ANXA1 ANXA3 AP1G1 AP3B1 APBB1IP APLF APOBEC3A APOBEC3C APOBEC3D APOBEC3F APOBEC3G APOBEC3H APOL1 APP APPL1 APPL2 AQP4 ARG1 ARG2 ARHGEF2 ARID5A ARL8B ARRB2 ASS1 ATAD3A ATAD5 ATG5 ATP6V0A2 ATP7A AXL B2M BACH2 BAG6 BANF1 BANK1 BATF BAX BCAR1 BCL10 BCL2 BCL3 BCL6 BCR BIRC2 BIRC3 BLK BLNK BMPR1A BMX BPIFA1 BST2 BTK BTLA BTN2A1 BTN2A2 BTN3A1 BTN3A2 BTN3A3 BTNL3 BTNL8 BTNL9 C1QA C1QB C1QBP C1QC C1R C1RL C1S C2 C3 C3AR1 C5 C5AR1 C6 C7 C8G C9 CACNB3 CACTIN CADM1 CALCOCO2 CAMK4 CARD11 CARD8 CARD9 CASP1 CASP4 CASP6 CASP8 CAV1 CBL CBLB CCDC92 CCL15 CCL2 CCL20 CCL22 CCL28 CCL3L1 CCL5 CCR10 CCR2 CCR4 CCR5 CCR6 CCR7 CCR8 CCR9 CCRL2 CD14 CD160 CD164 CD180 CD19 CD1D CD200 CD200R1 CD209 CD22 CD226 CD24 CD244 CD247 CD27 CD274 CD276 CD28 CD300A CD300LF CD33 CD36 CD38 CD4 CD40 CD40LG CD46 CD47 CD48 CD55 CD58 CD59 CD6 CD68 CD7 CD70 CD74 CD79A CD79B CD80 CD81 CD83 CD84 CD86 CD8A CD8B CD96 CDC37 CDC42 CDC42EP2 CDC42EP4 CDH17 CEACAM1 CEACAM8 CEBPB CEBPG CFB CFD CFH CFHR1 CH25H CHGA CHID1 CHUK CIITA CLCF1 CLDN1 CLEC10A CLEC2A CLEC4C CLEC4E CLEC4M CLEC7A CLNK CLPB CLU CMKLR1 CMTM3 CNIH1 CNOT7 CNPY3 CNR1 COCH COL3A1 COLEC10 COLEC11 CORO1A CPLX2 CR1 CR2 CRACR2A CRCP CREBBP CRIP1 CRIPTO CRK CRKL CRP CRTAM CSF1 CSF1R CSF2 CSF2RB CSK CST7 CTLA4 CTSC CTSH CTSK CTSL CTSS CTSV CTSW CUEDC2 CX3CL1 CXCL1 CXCL13 CXCL14 CXCL16 CXCL3 CXCL5 CXCL8 CXCR2 CXCR3 CXCR4 CXCR5 CXCR6 CYBA CYBB CYLD CYP27B1 CYSLTR1 DAB2IP DAPK1 DAPK3 DBNL DCLRE1C DDX1 DDX21 DDX3X DDX60 DEFB1 DEFB108B DEFB113 DEFB118 DEFB132 DENND1B DGKZ DHX36 DHX58 DHX9 DNASE1 DNASE2 DOCK10 DOCK11 DOCK2 DPP8 DRD2 DTX3L DUSP10 DUSP22 DUSP3 DYSF EBI3 ECM1 ECSIT EDA EDN1 EIF2AK2 EIF2AK4 EIF2B1 EIF2B2 EIF2B3 EIF2B4 EIF2B5 ELF1 ELF4 EMP2 ENPP1 ENPP2 ENPP3 ENTPD7 EOMES EP300 EPG5 EPHB2 ERAP1 ERAP2 ERBIN ERCC1 EREG ERMAP ESR1 ETS1 EXOSC3 EXOSC6 EXOSC9 EXT1 EZR F12 F2RL1 FADD FAM3A FAS FASLG FBXO38 FBXO9 FCAMR FCAR FCER1G FCGR2B FCGRT FCHO1 FCRL3 FCRL4 FER FER1L5 FERRY3 FES FFAR2 FGB FGL1 FGL2 FGR FKBP1A FLNB FLOT1 FLOT2 FOXJ1 FOXP1 FOXP3 FPR2 FPR3 FRK FTH1 FURIN FYN FZD5 G3BP1 G3BP2 GAB2 GAPDH GAPT GATA1 GATA2 GATA3 GATA6 GBF1 GBP1 GBP2 GBP3 GBP4 GBP5 GBP6 GCH1 GCSAM GCSAML GEM GFER GFI1 GNL1 GNLY GP2 GPATCH3 GPER1 GPI GPLD1 GPR108 GPR183 GPR65 GPS2 GPX1 GRAMD4 GRN GSDMD GSN GTPBP1 GZMA GZMB GZMM HAVCR2 HCK HCST HERC5 HEXIM1 HFE HHLA2 HK1 HLA-A HLA-B HLA-C HLA-DMA HLA-DMB HLA-DOA HLA-DOB HLA-DPA1 HLA-DPB1 HLA-DQA1 HLA-DQA2 HLA-DQB1 HLA-DQB2 HLA-DRA HLA-DRB1 HLA-DRB5 HLA-E HLA-F HMCES HMGB1 HMGB2 HMGB3 HMGN2 HMOX1 HPRT1 HPX HRAS HSP90AA1 HSP90AB1 HSPA1A HSPA1B HSPD1 ICAM1 ICOS IDO1 IFI16 IFI27 IFI35 IFI44 IFI44L IFI6 IFIH1 IFIT1 IFIT3 IFIT5 IFITM1 IFITM2 IFITM3 IFNA2 IFNAR1 IFNAR2 IFNE IFNG IFNL1 IFNLR1 IGF1R IGLL1 IGLL5 IKBKB IKBKE IKBKG IL10 IL10RB IL12B IL12RB1 IL13 IL13RA2 IL15 IL16 IL17RA IL18 IL18BP IL18R1 IL18RAP IL1A IL1B IL1R1 IL1R2 IL1RAP IL1RN IL20RB IL21R IL23A IL23R IL27RA IL2RA IL2RG IL32 IL33R IL34 IL36G IL40 IL4I1 IL4R IL5RA IL6R IL6ST IL7 IL7R INPP5D INS IPO7 IRAK1 IRAK2 IRAK3 IRAK4 IRF1 IRF3 IRF4 IRF5 IRF7 IRF8 IRGM ISG15 ISG20 ITCH ITFG2 ITGAD ITGAL ITGAM ITGB2 ITGB6 ITGB8 ITK ITM2A JAG1 JAK1 JAK2 JAK3 JAM3 KCNN4 KDM5D KHDRBS1 KIF5B KIR2DL4 KIT KLHL6 KLK7 KLRC1 KLRC2 KLRC3 KLRC4 KLRC4-KLRK1 KLRD1 KLRG1 KMT5B KMT5C KRT6A KYNU LACC1 LAG3 LAIR1 LAMP1 LAMP3 LAPTM5 LAT LAT2 LAX1 LCK LCN2 LCP1 LCP2 LEAP2 LEF1 LEP LFNG LGALS1 LGALS3 LGALS9 LGR4 LIF LIG4 LILRA2 LILRA4 LILRA5 LILRA6 LILRB1 LILRB2 LILRB3 LILRB4 LIME1 LIMK1 LOXL3 LPXN LRP1 LRP8 LRRC14 LSM14A LST1 LTA LTB LTB4R LTBR LY75 LY9 LY96 LYAR LYN LYST LYZ MAD2L2 MALT1 MAP2K4 MAP2K6 MAP2K7 MAP3K1 MAP3K14 MAP3K5 MAP3K7 MAP4K2 MAPK1 MAPK10 MAPK14 MAPK8 MAPK9 MAPKAPK2 MAPKAPK3 MASP1 MASP2 MATR3 MAVS MBP MCOLN1 MCOLN2 MDK MED1 MEF2C MEFV METTL3 MFHAS1 MFNG MICA MICB MID2 MIF MILR1 MKRN2 MLH1 MMP12 MOG MPEG1 MR1 MRC1 MS4A1 MS4A2 MSH2 MSH6 MSRB1 MST1R MTOR MUL1 MX1 MX2 MYB MYC MYD88 MYO1C MYO1G N4BP1 NBN NCF2 NCKAP1L NCR3 NCR3LG1 NDFIP1 NECTIN1 NECTIN2 NFAM1 NFATC2 NFE2L2 NFIL3 NFKB2 NFKBIA NFKBID NFKBIL1 NFKBIZ NINJ1 NKG7 NLRC3 NLRC4 NLRC5 NLRP1 NLRP2 NLRP3 NLRX1 NMI NOD1 NOD2 NONO NOS2 NOTCH1 NOTCH2 NPLOC4 NR1D1 NR1H2 NR1H3 NR4A3 NRROS NUB1 OAS1 OAS2 OAS3 OASL OPRM1 OPTN ORAI1 OSM OTOP1 OTUB1 OTUD4 OTUD7B OTULIN P2RX7 PADI4 PAG1 PAK1 PAK2 PAK3 PARK7 PARP14 PARP3 PARP9 PAWR PAX5 PAXIP1 PCBP2 PCK1 PDCD1 PDE12 PDE4B PDE4D PDPK1 PELI1 PGLYRP2 PHB1 PHB2 PHPT1 PI3 PIANP PIGR PIK3AP1 PIK3CA PIK3CD PIK3CG PIK3R6 PJA2 PKHD1L1 PKN1 PLA2G6 PLCG1 PLCG2 PLCL2 PLD2 PLEC PLEKHA1 PLEKHM2 PLK2 PLSCR1 PML PNMA1 PNP POLR3A POLR3B POLR3C POLR3D POLR3E POLR3F POLR3G POLR3H POLR3K POU2AF1 POU2F2 PPP1R14B PPP2R3C PPP3CB PPP6C PQBP1 PRAM1 PRDM1 PRDX1 PRELID1 PRF1 PRKCB PRKCD PRKCE PRKCH PRKCQ PRKCZ PRKD2 PRKDC PRKRA PRNP PRR7 PRSS3 PSEN1 PSMA1 PSMB10 PSMB4 PSPC1 PSTPIP1 PTAFR PTGDR PTGDR2 PTGER4 PTK2 PTK2B PTK6 PTPN1 PTPN11 PTPN2 PTPN22 PTPN6 PTPRC PTPRD PTPRJ PTPRS PTX3 PUM1 PUM2 PVR PVRIG PYCARD PYHIN1 RAB11FIP2 RAB17 RAB20 RAB27A RAB29 RAB7B RABGEF1 RAC2 RAET1E RAET1G RAP1GAP RAP1GAP2 RAPGEF3 RAPGEF4 RARA RASGRP1 RBCK1 RBM14 RBPJ RC3H1 RC3H2 REL RELA RELB RFTN1 RFX1 RGCC RGS1 RHBDF2 RIF1 RIGI RIOK3 RIPK2 RIPK3 RNASET2 RNF125 RNF135 RNF166 RNF168 RNF185 RNF187 RNF19B RNF31 RNF8 ROMO1 RORA RORC RPL13A RPL30 RPL39 RPS19 RPS3 RPS6 RPS6KA3 RPS6KB1 RSAD2 RTN4 S100A12 S100A13 S100A14 S100A8 S100A9 S1PR4 SAMHD1 SAMSN1 SARM1 SASH3 SBNO2 SCAP SCIMP SCNN1B SEC14L1 SECTM1 SEMA3C SEMA4A SEMA4D SEMA7A SEMG2 SENP7 SERINC3 SERINC5 SERPINB9 SERPING1 SETD2 SFPQ SH2B2 SH2D1A SH2D1B SHMT2 SIGLEC10 SIN3A SIPA1 SIRPA SIRT1 SIRT2 SIT1 SKAP1 SKP2 SLA SLA2 SLAMF1 SLAMF6 SLAMF7 SLAMF8 SLC11A1 SLC15A2 SLC15A3 SLC15A4 SLC22A13 SLC26A6 SLC30A8 SLC39A10 SLC7A5 SLPI SMAD3 SMAD7 SMPD1 SMPDL3B SNAP23 SNCA SNX4 SNX6 SOCS1 SOCS5 SOS1 SP100 SP2 SPG21 SPHK2 SPI1 SPINK5 SPN SPNS2 SPON2 SPPL2A SPPL2B SPPL3 SRC SRPK1 SRPK2 ST3GAL1 ST6GAL1 STAP1 STAT1 STAT2 STAT3 STAT5B STAT6 STK11 STOML2 STX4 STX7 STX8 STXBP1 STXBP2 STXBP3 STXBP4 STYK1 SUCNR1 SUPT6H SUSD4 SWAP70 SYK SYNCRIP TAP1 TAP2 TAPBP TAPBPL TBK1 TBX21 TCF12 TCF7 TCIRG1 TEC TENM1 TESPA1 TFE3 TFEB TFRC TGFB1 TGFB2 TGFB3 TGFBR3 THBS1 THEMIS THEMIS2 THOC1 TICAM1 TIFA TIPE2 TIRAP TKFC TLR1 TLR10 TLR2 TLR3 TLR4 TLR5 TLR6 TLR7 TLR8 TLR9 TMEM106A TMEM98 TMIGD2 TNF TNFAIP1 TNFAIP3 TNFRSF11A TNFRSF13B TNFRSF13C TNFRSF14 TNFRSF17 TNFRSF1B TNFRSF21 TNFRSF4 TNFSF10 TNFSF11 TNFSF12 TNFSF13B TNFSF14 TNFSF15 TNFSF4 TNFSF8 TNFSF9 TNIP1 TNIP2 TNIP3 TNK1 TNK2 TOLLIP TOMM70 TP53 TP53BP1 TRAF2 TRAF3 TRAF3IP2 TRAF4 TRAF6 TRAFD1 TRAT1 TREX1 TRIM11 TRIM13 TRIM14 TRIM15 TRIM21 TRIM22 TRIM23 TRIM25 TRIM26 TRIM27 TRIM28 TRIM31 TRIM32 TRIM35 TRIM38 TRIM39 TRIM4 TRIM41 TRIM5 TRIM56 TRIM58 TRIM59 TRIM61 TRIM62 TRIM68 TRIM8 TRPM4 TSC1 TSPAN6 TTLL1 TTLL12 TUBB TUBB4B TXK TYK2 TYROBP UBASH3A UBD UBE2K UBE2N UBQLN1 ULBP1 ULBP3 UNC13D UNC93B1 UNG USP14 USP15 USP18 USP27X VAMP2 VAMP3 VAMP8 VAV1 VAV2 VAV3 VIM VNN1 VPREB3 VPS26B VSIG4 VTN WAS WDFY1 WFDC2 WNK1 WNT5A WRNIP1 XBP1 XCL1 XCL2 XIAP XRCC5 XRCC6 YES1 YTHDF2 YTHDF3 ZAP70 ZBP1 ZBTB1 ZBTB7B ZC3H12A ZC3HAV1 ZCCHC3 ZDHHC1 ZDHHC11 ZDHHC5 ZFPM1 ZNF683 ZNFX1 ZP3 ZYX
Column: 41467_2025_56493_MOESM3_ESM.xlsx-GOBP_IMMUNE_RESPONSE-SYMBOL

Genes (76): ACKR2 ACKR4 CCR10 CCR2 CCR4 CCR5 CCR6 CCR7 CCR8 CCR9 CCRL2 CD4 CD44 CD74 CMKLR1 CRLF1 CSF2RB CSF3R CXCR2 CXCR3 CXCR4 CXCR5 CXCR6 EBI3 EPOR F3 FLT3 FZD4 GFRA1 GFRA3 GFRAL GHR GPR35 GPR75 IFNAR1 IFNAR2 IFNGR1 IFNGR2 IFNLR1 IL10RA IL10RB IL11RA IL12B IL12RB1 IL13RA1 IL13RA2 IL15RA IL17RA IL17RB IL17RC IL17RD IL18R1 IL18RAP IL1R1 IL1R2 IL1RAP IL20RA IL20RB IL21R IL22RA2 IL23R IL27RA IL2RA IL2RB IL2RG IL33R IL4R IL5RA IL6R IL6ST IL7R LEPR LIFR MPL OSMR PRLR
Column: 41467_2025_56493_MOESM3_ESM.xlsx-GOMF_CYTOKINE_RECEPTOR_ACTIVITY-SYMBOL

Genes (111): ACKR2 ACKR4 C3AR1 C5AR1 CCR10 CCR2 CCR4 CCR5 CCR6 CCR7 CCR8 CCR9 CCRL2 CD160 CD200R1 CD4 CD44 CD74 CMKLR1 CR1 CR2 CRLF1 CSF2RB CSF3R CTSH CXCR2 CXCR3 CXCR4 CXCR5 CXCR6 EBI3 EPOR F3 FCER1G FCGR2B FLT3 FPR2 FPR3 FZD4 GFRA1 GFRA3 GFRAL GHR GPR35 GPR75 HLA-DOA HLA-DOB HLA-DPA1 HLA-DQA1 HLA-DQA2 HLA-DQB1 HLA-DQB2 HLA-DRA HLA-DRB1 IFNAR1 IFNAR2 IFNGR1 IFNGR2 IFNLR1 IL10RA IL10RB IL11RA IL12B IL12RB1 IL13RA1 IL13RA2 IL15RA IL17RA IL17RB IL17RC IL17RD IL18R1 IL18RAP IL1R1 IL1R2 IL1RAP IL20RA IL20RB IL21R IL22RA2 IL23R IL27RA IL2RA IL2RB IL2RG IL33R IL4R IL5RA IL6R IL6ST IL7R KIR2DL4 KLRC1 KLRC2 KLRC4-KLRK1 KLRD1 KLRF1 LEPR LIFR LILRA2 LILRA4 LILRA5 LILRA6 LILRB1 LILRB2 LILRB3 MPL MR1 OSMR PIGR PRLR
Column: 41467_2025_56493_MOESM3_ESM.xlsx-GOMF_IMMUNE_RECEPTOR_ACTIVITY-SYMBOL

Genes (651): AAAS ABCC1 ACADVL ACD ACTR10 ACTR1A ADD1 AGO1 AGO3 AGO4 AJUBA AKT1S1 ALB ANAPC1 ANAPC10 ANAPC11 ANAPC15 ANAPC16 ANAPC2 ANAPC4 ANAPC5 ANAPC7 AR ARFGAP1 ARNT ASF1A ASNS ATF2 ATF3 ATF4 ATF5 ATF6 ATM ATOX1 ATP6V0B ATP6V0C ATP6V0D1 ATP6V0D2 ATP6V0E1 ATP6V0E2 ATP6V1A ATP6V1B2 ATP6V1C1 ATP6V1D ATP6V1E1 ATP6V1E2 ATP6V1F ATP6V1G1 ATP6V1G2 ATP6V1H ATP7A ATR BACH1 BAG1 BAG2 BAG3 BAG4 BAG5 BLVRA BLVRB BMAL1 CABIN1 CALR CAMK2A CAMK2B CAMK2D CAMK2G CAPZA1 CAPZA2 CAPZB CARM1 CAT CBX4 CBX6 CBX8 CCAR2 CCL2 CCNE1 CCS CDC16 CDC23 CDC26 CDC27 CDK2 CDK4 CDK6 CDKN1A CDKN1B CDKN2A CDKN2B CDKN2C CDKN2D CEBPB CEBPG CHAC1 CHD9 CITED2 CLOCK COL4A6 COX11 COX14 COX16 COX18 COX19 COX20 COX4I1 COX5A COX5B COX6A1 COX6B1 COX6C COX7A2L COX7B COX7C COX8A COXFA4 CREB1 CREB3 CREB3L1 CREB3L2 CREB3L3 CREB3L4 CREBBP CREBRF CRTC1 CRTC2 CRTC3 CRYAB CSNK2A1 CSNK2A2 CSNK2B CSRP1 CTDSP2 CUL1 CUL2 CUL3 CUL7 CXCL8 CXXC1 CYBA CYBB CYCS DCP2 DCTN1 DCTN2 DCTN3 DCTN4 DCTN5 DCTN6 DDIT3 DDX11 DEDD2 DEPDC5 DIS3 DNAJA1 DNAJA2 DNAJA4 DNAJB1 DNAJB11 DNAJB6 DNAJB9 DNAJC2 DNAJC3 DNAJC7 DYNC1H1 DYNC1I1 DYNC1I2 DYNC1LI1 DYNC1LI2 DYNLL1 DYNLL2 E2F1 E2F2 E2F3 EDEM1 EED EEF1A1 EGLN1 EGLN3 EHMT1 EHMT2 EIF2AK1 EIF2AK3 EIF2AK4 EIF2S1 EIF2S2 EIF2S3 EP300 EP400 EPAS1 ERF ERN1 ERO1A ETS1 ETS2 EXOSC1 EXOSC2 EXOSC3 EXOSC4 EXOSC5 EXOSC6 EXOSC7 EXOSC8 EXOSC9 EXTL2 EXTL3 EZH2 FABP1 FAU FBXL17 FKBP14 FKBP4 FKBP5 FLCN FNIP1 FNIP2 FOS FZR1 GCN1 GFPT1 GOSR2 GPX1 GPX2 GPX3 GPX7 GPX8 GRB10 GSK3A GSK3B GSR GSTP1 HDAC3 HDAC6 HDGF HELZ2 HERPUD1 HIF1A HIF1AN HIF3A HIGD1A HIRA HM13 HMGA1 HMGA2 HMOX1 HMOX2 HSBP1 HSF1 HSP90AA1 HSP90AB1 HSP90B1 HSPA13 HSPA14 HSPA1A HSPA1B HSPA1L HSPA2 HSPA4 HSPA4L HSPA5 HSPA6 HSPA8 HSPA9 HSPB1 HSPB8 HSPH1 HYOU1 ID1 IGFBP7 IL1A IMPACT ITFG2 JUN KAT5 KDELR3 KDM6B KEAP1 KHSRP KLHDC3 KPTN LAMTOR1 LAMTOR2 LAMTOR3 LAMTOR4 LAMTOR5 LIMD1 LMNA LMNB1 LRPPRC LY96 MAFK MAP2K3 MAP2K4 MAP2K6 MAP2K7 MAP3K5 MAP4K4 MAPK1 MAPK10 MAPK11 MAPK14 MAPK3 MAPK7 MAPK8 MAPK9 MAPKAPK2 MAPKAPK3 MAPKAPK5 MBTPS1 MBTPS2 MDM2 MDM4 MED1 MEF2C MEF2D MINK1 MIOS MLST8 MOV10 MRPL18 MT-CO1 MT-CO2 MT-CO3 MT1E MT1F MT1G MT1X MT2A MT3 MTF1 MTOR MYDGF NBN NCF2 NCF4 NCOA1 NCOA2 NCOA6 NCOR1 NCOR2 NDC1 NFE2L2 NFKB1 NFYA NFYB NFYC NLRP3 NOX4 NPAS2 NPRL2 NPRL3 NR1D1 NR3C1 NR3C2 NRIP1 NUDT2 NUP107 NUP133 NUP153 NUP155 NUP160 NUP188 NUP205 NUP210 NUP214 NUP35 NUP37 NUP43 NUP50 NUP54 NUP58 NUP62 NUP85 NUP88 NUP93 NUP98 P4HB PARN PDIA5 PDIA6 PGR PHC1 PHC2 PHC3 POM121 POM121C POT1 PPARA PPARGC1A PPP1R15A PPP2R5B PRDX1 PRDX2 PRDX3 PRDX5 PRDX6 PREB PRKCD PSMA1 PSMA2 PSMA3 PSMA4 PSMA5 PSMA6 PSMA7 PSMB1 PSMB10 PSMB2 PSMB3 PSMB4 PSMB5 PSMB6 PSMB7 PSMB8 PSMB9 PSMC1 PSMC2 PSMC3 PSMC4 PSMC5 PSMC6 PSMD1 PSMD10 PSMD11 PSMD12 PSMD13 PSMD14 PSMD2 PSMD3 PSMD4 PSMD5 PSMD6 PSMD7 PSMD8 PSMD9 PSME1 PSME2 PSME3 PSME4 PSMF1 PTGES3 PTK6 RAD50 RAE1 RAI1 RANBP2 RB1 RBBP4 RBBP7 RBX1 RELA RHEB RING1 RNF2 RORA RPA1 RPA2 RPA3 RPL10 RPL10A RPL10L RPL11 RPL12 RPL13 RPL13A RPL14 RPL15 RPL17 RPL18 RPL18A RPL19 RPL21 RPL22 RPL22L1 RPL23 RPL23A RPL24 RPL26 RPL26L1 RPL27 RPL27A RPL28 RPL29 RPL3 RPL30 RPL31 RPL32 RPL34 RPL35 RPL35A RPL36 RPL36A RPL36AL RPL37 RPL37A RPL38 RPL39 RPL39L RPL4 RPL41 RPL5 RPL6 RPL7 RPL7A RPL8 RPL9 RPLP0 RPLP1 RPLP2 RPS10 RPS11 RPS12 RPS13 RPS14 RPS15 RPS15A RPS16 RPS17 RPS18 RPS19 RPS19BP1 RPS2 RPS20 RPS21 RPS23 RPS24 RPS25 RPS26 RPS27 RPS27A RPS27L RPS28 RPS29 RPS3 RPS3A RPS4X RPS4Y1 RPS5 RPS6 RPS6KA1 RPS6KA2 RPS6KA3 RPS7 RPS8 RPS9 RPSA RPTOR RRAGA RRAGB RRAGC RRAGD RXRA SAMTOR SCMH1 SCO1 SEC13 SEC31A SEH1L SERP1 SERPINH1 SESN1 SESN2 SH3BP4 SHC1 SIN3A SIN3B SIRT1 SKP1 SKP2 SLC38A9 SLC46A1 SMARCD3 SOD1 SOD2 SOD3 SP1 SRPRA SRPRB SSR1 ST13 STAP2 STAT3 STIP1 SURF1 SUZ12 SYVN1 SZT2 TACO1 TATDN2 TBL1X TBL1XR1 TCIRG1 TERF1 TERF2 TERF2IP TFDP1 TFDP2 TGS1 TINF2 TLN1 TLR4 TNFRSF21 TNIK TNRC6A TNRC6B TNRC6C TP53 TPP1 TPR TRIB3 TSPYL2 TUBA1A TUBA1B TUBA1C TUBA4A TUBA8 TUBB1 TUBB2A TUBB3 TUBB4B TUBB6 TUBB8 TXN TXN2 TXNIP TXNRD1 TXNRD2 UBA52 UBB UBC UBE2C UBE2D1 UBE2D2 UBE2D3 UBE2E1 UBE2S UBN1 USP46 VCP VEGFA VENTX VHL WDR24 WDR59 WFS1 WIPI1 XBP1 XPO1 YIF1A YWHAE ZBTB17
Column: 41467_2025_56493_MOESM3_ESM.xlsx-REACTOME_CELLULAR_RESPONSES_TO-SYMBOL

Paper: PMC11839950 (part 1 of 2)
